Source: Rummagene, which extracts columns of genes from supplementary tables. Genes are given as human symbols even where the study used another organism, and not in the table's order.

Genes (1600): ADNP ADNP2 AEBP2 AFF1 AFF2 AFF3 AFF4 AHCTF1 AHR AHRR AIRE AKNA ALG5 ALX1 ALX3 ALX4 ANKRD30A AR ARGFX ARID1A ARID1B ARID2 ARID3A ARID3B ARID3C ARID4A ARID4B ARID5A ARID5B ARNT ARNT2 ARX ASCL1 ASCL2 ASCL3 ASCL4 ASCL5 ATF1 ATF2 ATF3 ATF4 ATF5 ATF6 ATF6B ATF7 ATMIN ATOH1 ATOH7 ATOH8 BACH1 BACH2 BARHL1 BARHL2 BARX1 BARX2 BATF BATF2 BATF3 BAZ2A BAZ2B BBX BCL11A BCL11B BCL6 BCL6B BCLAF1 BHLHA15 BHLHA9 BHLHE22 BHLHE23 BHLHE40 BHLHE41 BLZF1 BMAL1 BMAL2 BNC1 BNC2 BORCS8-MEF2B BSX CAMTA1 CAMTA2 CAPN15 CARF CARHSP1 CASZ1 CBFB CC2D1A CCDC88A CDC5L CDIP1 CDX1 CDX2 CDX4 CEBPA CEBPB CEBPD CEBPE CEBPG CEBPZ CENPA CENPT CFAP119 CIC CIZ1 CLOCK CNBP CPEB1 CREB1 CREB3 CREB3L1 CREB3L2 CREB3L3 CREB3L4 CREB5 CREBL2 CREBRF CREBZF CREM CRX CSDC2 CSDE1 CSRNP1 CSRNP2 CSRNP3 CTCF CTCFL CUX1 CUX2 DACH2 DBP DBX1 DBX2 DCDC1 DDIT3 DEAF1 DLX1 DLX2 DLX3 DLX4 DLX5 DLX6 DMBX1 DMRT1 DMRT2 DMRT3 DMRTA1 DMRTA2 DMRTB1 DMRTC1B DMRTC2 DMTF1 DNAJC1 DNAJC2 DPRX DRGX DUX4 DUXA E2F1 E2F2 E2F3 E2F4 E2F5 E2F6 E2F7 E2F8 E4F1 EBF1 EBF2 EBF3 EBF4 EGR1 EGR2 EGR3 EGR4 EHF ELF1 ELF2 ELF3 ELF4 ELF5 ELK1 ELK3 ELK4 EMX1 EMX2 EN1 EN2 EOMES EPAS1 ERF ERG ESR1 ESR2 ESRRA ESRRB ESRRG ESX1 ETS1 ETS2 ETV1 ETV2 ETV3 ETV3L ETV4 ETV5 ETV6 ETV7 EVX1 EVX2 FAM170A FERD3L FEV FEZF1 FEZF2 FIGLA FIZ1 FLI1 FOS FOSB FOSL1 FOSL2 FOXA1 FOXA2 FOXA3 FOXB1 FOXB2 FOXC1 FOXC2 FOXD1 FOXD2 FOXD3 FOXD4 FOXD4L1 FOXD4L3 FOXD4L4 FOXD4L5 FOXD4L6 FOXE1 FOXE3 FOXF1 FOXF2 FOXG1 FOXH1 FOXI1 FOXI2 FOXJ1 FOXJ2 FOXJ3 FOXK1 FOXK2 FOXL1 FOXL2 FOXM1 FOXN1 FOXN2 FOXN3 FOXN4 FOXO1 FOXO3 FOXO4 FOXO6 FOXP1 FOXP2 FOXP3 FOXP4 FOXQ1 FOXR1 FOXS1 GABPA GABPB1 GABPB2 GATA1 GATA2 GATA3 GATA4 GATA5 GATA6 GATAD1 GATAD2A GATAD2B GBX1 GBX2 GCFC2 GCM1 GCM2 GFI1 GFI1B GLI1 GLI2 GLI3 GLI4 GLIS1 GLIS2 GLIS3 GLMP GMEB1 GMEB2 GON4L GPBP1 GPBP1L1 GRHL1 GRHL2 GRHL3 GSC GSC2 GSX1 GSX2 GTF2I GTF2IRD1 GTF2IRD2 GTF2IRD2B GTF3A GZF1 HAND1 HAND2 HBP1 HDX HELT HES1 HES2 HES3 HES4 HES5 HES6 HES7 HESX1 HEY1 HEY2 HEYL HHEX HIC1 HIC2 HIF1A HIF3A HINFP HIVEP1 HIVEP2 HIVEP3 HLF HLX HMBOX1 HMG20A HMG20B HMGA1 HMGA2 HMGB1 HMGB2 HMGB3 HMGB4 HMGXB3 HMGXB4 HMX1 HMX2 HMX3 HNF1A HNF1B HNF4A HNF4G HOMEZ HOPX HOXA1 HOXA10 HOXA11 HOXA13 HOXA2 HOXA3 HOXA4 HOXA5 HOXA6 HOXA7 HOXA9 HOXB1 HOXB13 HOXB2 HOXB3 HOXB4 HOXB5 HOXB6 HOXB7 HOXB8 HOXB9 HOXC10 HOXC11 HOXC12 HOXC13 HOXC4 HOXC5 HOXC6 HOXC8 HOXC9 HOXD1 HOXD10 HOXD11 HOXD12 HOXD13 HOXD3 HOXD4 HOXD8 HOXD9 HSF1 HSF2 HSF4 HSF5 HSFX1 HSFX2 HSFY1 ID1 ID2 ID3 ID4 IKZF1 IKZF2 IKZF3 IKZF4 IKZF5 INSM1 INSM2 IRF1 IRF2 IRF3 IRF4 IRF5 IRF6 IRF7 IRF8 IRF9 IRX1 IRX2 IRX3 IRX4 IRX5 IRX6 ISL1 ISL2 ISX JARID2 JAZF1 JDP2 JUN JUNB JUND KHSRP KIAA1549 KLF1 KLF10 KLF11 KLF12 KLF13 KLF14 KLF15 KLF16 KLF17 KLF2 KLF3 KLF4 KLF5 KLF6 KLF7 KLF8 KLF9 KMT2C KRABD5 L3MBTL1 L3MBTL3 L3MBTL4 LBX1 LBX2 LCOR LCORL LEF1 LHX1 LHX2 LHX3 LHX4 LHX5 LHX6 LHX8 LHX9 LIN28A LIN28B LITAF LMX1A LMX1B LRRFIP1 LRRFIP2 LTF LYAR LYL1 MAEL MAF MAF1 MAFA MAFB MAFF MAFG MAFK MAX MAZ MBD1 MBD2 MBD3 MBD4 MECOM MECP2 MEF2A MEF2B MEF2C MEF2D MEIS1 MEIS2 MEIS3 MEOX1 MEOX2 MESP1 MESP2 MGA MIDEAS MIER1 MIER3 MIS18BP1 MITF MIXL1 MKX MLLT10 MLX MLXIP MLXIPL MNT MNX1 MSC MSGN1 MSX1 MSX2 MTA1 MTA2 MTA3 MTF1 MXD1 MXD3 MXD4 MXI1 MYB MYBL1 MYBL2 MYC MYCL MYCN MYEF2 MYF5 MYF6 MYNN MYOD1 MYOG MYRF MYRFL MYSM1 MYT1 MYT1L MZF1 NANOG NANOGNB NCOA1 NCOR1 NCOR2 NEUROD1 NEUROD2 NEUROD4 NEUROD6 NEUROG1 NEUROG2 NEUROG3 NFAT5 NFATC1 NFATC2 NFATC3 NFATC4 NFE2 NFE2L1 NFE2L2 NFE2L3 NFIA NFIB NFIC NFIL3 NFIX NFKB1 NFKB2 NFRKB NFX1 NFXL1 NFYA NFYB NFYC NHLH1 NHLH2 NKRF NKX1-2 NKX2-1 NKX2-2 NKX2-3 NKX2-4 NKX2-5 NKX2-6 NKX2-8 NKX3-1 NKX3-2 NKX6-1 NKX6-2 NKX6-3 NME1-NME2 NOBOX NPAS1 NPAS2 NPAS3 NPAS4 NR0B1 NR0B2 NR1D1 NR1D2 NR1H2 NR1H3 NR1H4 NR1I2 NR1I3 NR2C1 NR2C2 NR2E1 NR2E3 NR2F1 NR2F2 NR2F6 NR3C1 NR3C2 NR4A1 NR4A2 NR4A3 NR5A1 NR5A2 NR6A1 NRF1 NRL NSD2 OLIG1 OLIG2 OLIG3 ONECUT1 ONECUT2 OSR1 OSR2 OTP OTX1 OTX2 OVOL1 OVOL2 OVOL3 PARP12 PATZ1 PAX1 PAX2 PAX3 PAX4 PAX5 PAX6 PAX7 PAX8 PAX9 PAXBP1 PBRM1 PBX1 PBX2 PBX3 PBX4 PDX1 PEG3 PGR PHB1 PHOX2A PHOX2B PHTF1 PIAS1 PIAS2 PIAS3 PIAS4 PITX1 PITX2 PITX3 PKNOX1 PKNOX2 PLAG1 PLAGL1 PLAGL2 PLEK PLSCR1 PMS1 POU1F1 POU2F1 POU2F2 POU2F3 POU3F1 POU3F2 POU3F3 POU3F4 POU4F1 POU4F2 POU4F3 POU5F1 POU5F1B POU5F2 POU6F1 POU6F2 PPARA PPARD PPARG PRDM1 PRDM10 PRDM11 PRDM12 PRDM13 PRDM14 PRDM15 PRDM16 PRDM2 PRDM4 PRDM5 PRDM6 PRDM8 PRDM9 PREB PROP1 PROX1 PROX2 PRRX1 PRRX2 PTF1A PURA PURB PURG RAG1 RARA RARB RARG RAX RAX2 RBAK RBCK1 RBPJ RBPJL RCOR1 RCOR2 RCOR3 REL RELA RELB REPIN1 RERE REST RFX1 RFX2 RFX3 RFX4 RFX5 RFX6 RFX7 RFX8 RFXANK RHOXF1 RLF RORA RORB RORC RREB1 RUNX1 RUNX2 RUNX3 RXRA RXRB RXRG SALL1 SALL2 SALL3 SALL4 SAMD11 SATB1 SATB2 SCRT1 SCRT2 SCX SEBOX SETBP1 SETDB1 SETDB2 SFPQ SHOX SHOX2 SIM1 SIM2 SIX1 SIX2 SIX3 SIX4 SIX5 SIX6 SLC2A4RG SMAD1 SMAD2 SMAD3 SMAD4 SMAD5 SMAD6 SMAD7 SMAD9 SMARCA1 SMARCAL1 SMARCC1 SMARCC2 SMARCE1 SNAI1 SNAI2 SNAI3 SNAPC4 SOHLH1 SOHLH2 SON SOX1 SOX10 SOX11 SOX12 SOX13 SOX14 SOX15 SOX17 SOX18 SOX2 SOX21 SOX3 SOX30 SOX4 SOX5 SOX6 SOX7 SOX8 SOX9 SP1 SP100 SP110 SP140 SP140L SP2 SP3 SP4 SP5 SP6 SP7 SP8 SPDEF SPI1 SPIB SPIC SPZ1 SREBF1 SREBF2 SRF SRY SSRP1 ST18 STAT1 STAT2 STAT3 STAT4 STAT5A STAT5B STAT6 SUB1 TADA2A TADA2B TAL1 TAL2 TAX1BP1 TBC1D26 TBR1 TBX1 TBX10 TBX15 TBX18 TBX19 TBX2 TBX20 TBX21 TBX22 TBX3 TBX4 TBX5 TBX6 TBXT TCF12 TCF15 TCF19 TCF21 TCF23 TCF24 TCF25 TCF3 TCF4 TCF7 TCF7L1 TCF7L2 TCFL5 TEAD1 TEAD2 TEAD3 TEAD4 TEF TERF1 TERF2 TET2 TFAM TFAP2A TFAP2B TFAP2C TFAP2D TFAP2E TFAP4 TFB1M TFCP2 TFCP2L1 TFDP1 TFDP2 TFDP3 TFE3 TFEB TFEC TGIF1 TGIF2 TGIF2LX THAP1 THAP10 THAP11 THAP12 THAP2 THAP3 THAP4 THAP5 THAP6 THAP7 THAP8 THAP9 THRA THRB THYN1 TLX1 TLX2 TLX3 TMF1 TOX TOX2 TOX3 TOX4 TP53 TP63 TP73 TPRX1 TRERF1 TRPS1 TSC22D1 TSC22D2 TSC22D3 TSC22D4 TSHZ1 TSHZ2 TSHZ3 TTF1 TUB TULP1 TULP2 TULP3 TULP4 TWIST1 TWIST2 UBP1 UBTF UBTFL1 UNCX USF1 USF2 USF3 VAX1 VAX2 VDR VENTX VEZF1 VSX1 VSX2 WDHD1 WIZ WT1 XBP1 XPA YBX1 YBX2 YBX3 YEATS4 YY1 YY2 ZBED1 ZBED2 ZBED3 ZBED4 ZBED5 ZBED6 ZBTB1 ZBTB10 ZBTB11 ZBTB12 ZBTB14 ZBTB16 ZBTB17 ZBTB18 ZBTB2 ZBTB20 ZBTB21 ZBTB22 ZBTB24 ZBTB25 ZBTB26 ZBTB3 ZBTB32 ZBTB33 ZBTB34 ZBTB35 ZBTB37 ZBTB38 ZBTB39 ZBTB4 ZBTB40 ZBTB41 ZBTB42 ZBTB43 ZBTB44 ZBTB45 ZBTB46 ZBTB47 ZBTB48 ZBTB49 ZBTB5 ZBTB6 ZBTB7A ZBTB7B ZBTB7C ZBTB8A ZEB1 ZEB2 ZFAT ZFHX2 ZFHX3 ZFHX4 ZFP1 ZFP14 ZFP2 ZFP28 ZFP3 ZFP30 ZFP36L1 ZFP36L2 ZFP37 ZFP41 ZFP42 ZFP57 ZFP62 ZFP64 ZFP69 ZFP69B ZFP82 ZFP90 ZFP91 ZFP92 ZFPM1 ZFPM2 ZFTA ZFX ZFY ZGLP1 ZGPAT ZHX1 ZHX2 ZHX3 ZIC1 ZIC2 ZIC3 ZIC4 ZIC5 ZIK1 ZIM3 ZKSCAN1 ZKSCAN2 ZKSCAN3 ZKSCAN4 ZKSCAN5 ZKSCAN7 ZKSCAN8 ZMIZ1 ZMIZ2 ZNF10 ZNF100 ZNF101 ZNF107 ZNF112 ZNF114 ZNF117 ZNF12 ZNF121 ZNF124 ZNF132 ZNF133 ZNF134 ZNF135 ZNF136 ZNF138 ZNF14 ZNF140 ZNF141 ZNF142 ZNF143 ZNF146 ZNF148 ZNF154 ZNF155 ZNF157 ZNF16 ZNF160 ZNF165 ZNF169 ZNF17 ZNF174 ZNF175 ZNF177 ZNF18 ZNF180 ZNF181 ZNF182 ZNF184 ZNF189 ZNF19 ZNF195 ZNF197 ZNF2 ZNF20 ZNF200 ZNF202 ZNF205 ZNF207 ZNF208 ZNF211 ZNF212 ZNF213 ZNF214 ZNF215 ZNF217 ZNF219 ZNF22 ZNF221 ZNF222 ZNF223 ZNF224 ZNF225 ZNF226 ZNF227 ZNF229 ZNF23 ZNF230 ZNF232 ZNF233 ZNF234 ZNF235 ZNF236 ZNF239 ZNF24 ZNF248 ZNF25 ZNF250 ZNF251 ZNF253 ZNF254 ZNF256 ZNF257 ZNF26 ZNF260 ZNF263 ZNF264 ZNF266 ZNF267 ZNF268 ZNF273 ZNF274 ZNF275 ZNF276 ZNF277 ZNF28 ZNF280A ZNF280C ZNF280D ZNF281 ZNF282 ZNF283 ZNF284 ZNF285 ZNF286A ZNF287 ZNF292 ZNF296 ZNF3 ZNF30 ZNF300 ZNF302 ZNF304 ZNF311 ZNF316 ZNF317 ZNF318 ZNF319 ZNF32 ZNF320 ZNF322 ZNF324 ZNF324B ZNF326 ZNF329 ZNF331 ZNF333 ZNF334 ZNF335 ZNF337 ZNF33A ZNF33B ZNF34 ZNF341 ZNF343 ZNF345 ZNF347 ZNF35 ZNF350 ZNF354A ZNF354B ZNF354C ZNF358 ZNF362 ZNF366 ZNF367 ZNF37A ZNF382 ZNF383 ZNF384 ZNF385A ZNF385B ZNF391 ZNF394 ZNF395 ZNF396 ZNF397 ZNF398 ZNF404 ZNF407 ZNF408 ZNF41 ZNF410 ZNF414 ZNF415 ZNF416 ZNF417 ZNF418 ZNF419 ZNF420 ZNF423 ZNF425 ZNF426 ZNF429 ZNF43 ZNF430 ZNF431 ZNF432 ZNF433 ZNF436 ZNF438 ZNF439 ZNF44 ZNF440 ZNF441 ZNF442 ZNF443 ZNF444 ZNF445 ZNF446 ZNF449 ZNF45 ZNF454 ZNF460 ZNF461 ZNF462 ZNF467 ZNF468 ZNF469 ZNF470 ZNF471 ZNF473 ZNF479 ZNF48 ZNF480 ZNF483 ZNF484 ZNF485 ZNF486 ZNF487 ZNF488 ZNF490 ZNF491 ZNF492 ZNF493 ZNF496 ZNF497 ZNF500 ZNF501 ZNF502 ZNF503 ZNF506 ZNF507 ZNF510 ZNF511 ZNF512 ZNF512B ZNF513 ZNF514 ZNF516 ZNF517 ZNF518A ZNF518B ZNF519 ZNF521 ZNF524 ZNF525 ZNF526 ZNF527 ZNF528 ZNF529 ZNF530 ZNF532 ZNF534 ZNF536 ZNF540 ZNF541 ZNF543 ZNF544 ZNF546 ZNF547 ZNF548 ZNF549 ZNF550 ZNF551 ZNF552 ZNF554 ZNF555 ZNF556 ZNF557 ZNF558 ZNF559 ZNF560 ZNF561 ZNF562 ZNF563 ZNF564 ZNF565 ZNF566 ZNF567 ZNF568 ZNF569 ZNF57 ZNF570 ZNF571 ZNF572 ZNF573 ZNF574 ZNF575 ZNF576 ZNF577 ZNF578 ZNF579 ZNF580 ZNF581 ZNF582 ZNF583 ZNF584 ZNF585A ZNF585B ZNF586 ZNF587 ZNF587B ZNF589 ZNF592 ZNF594 ZNF596 ZNF597 ZNF599 ZNF600 ZNF605 ZNF606 ZNF607 ZNF608 ZNF609 ZNF610 ZNF611 ZNF613 ZNF614 ZNF615 ZNF616 ZNF618 ZNF619 ZNF620 ZNF621 ZNF622 ZNF623 ZNF624 ZNF625 ZNF626 ZNF627 ZNF628 ZNF629 ZNF630 ZNF639 ZNF641 ZNF644 ZNF646 ZNF648 ZNF649 ZNF652 ZNF653 ZNF654 ZNF655 ZNF658 ZNF66 ZNF660 ZNF662 ZNF664 ZNF665 ZNF667 ZNF668 ZNF669 ZNF670 ZNF671 ZNF672 ZNF674 ZNF675 ZNF676 ZNF677 ZNF678 ZNF679 ZNF680 ZNF681 ZNF682 ZNF683 ZNF684 ZNF687 ZNF688 ZNF689 ZNF69 ZNF691 ZNF692 ZNF695 ZNF696 ZNF697 ZNF699 ZNF7 ZNF70 ZNF700 ZNF701 ZNF704 ZNF705A ZNF705D ZNF706 ZNF707 ZNF708 ZNF709 ZNF71 ZNF710 ZNF711 ZNF713 ZNF714 ZNF716 ZNF717 ZNF718 ZNF721 ZNF724 ZNF726 ZNF729 ZNF730 ZNF732 ZNF736 ZNF737 ZNF74 ZNF740 ZNF746 ZNF747 ZNF749 ZNF750 ZNF75A ZNF75D ZNF76 ZNF761 ZNF763 ZNF764 ZNF765 ZNF766 ZNF768 ZNF77 ZNF770 ZNF771 ZNF772 ZNF773 ZNF774 ZNF775 ZNF776 ZNF777 ZNF778 ZNF780A ZNF780B ZNF782 ZNF783 ZNF784 ZNF785 ZNF786 ZNF787 ZNF789 ZNF79 ZNF790 ZNF791 ZNF792 ZNF793 ZNF799 ZNF8 ZNF80 ZNF800 ZNF805 ZNF808 ZNF81 ZNF813 ZNF814 ZNF816 ZNF821 ZNF823 ZNF827 ZNF829 ZNF83 ZNF831 ZNF835 ZNF836 ZNF837 ZNF84 ZNF841 ZNF844 ZNF845 ZNF846 ZNF85 ZNF850 ZNF852 ZNF853 ZNF860 ZNF865 ZNF875 ZNF878 ZNF879 ZNF880 ZNF891 ZNF90 ZNF91 ZNF92 ZNF93 ZNF98 ZNF99 ZNFX1 ZSCAN1 ZSCAN10 ZSCAN12 ZSCAN16 ZSCAN18 ZSCAN2 ZSCAN20 ZSCAN21 ZSCAN22 ZSCAN23 ZSCAN25 ZSCAN26 ZSCAN29 ZSCAN30 ZSCAN31 ZSCAN32 ZSCAN4 ZSCAN5A ZSCAN5B ZSCAN9 ZXDA ZXDB ZXDC ZZZ3
Column: Table1.xlsx-table_S3-Unnamed_1

Genes (106): AIRE AR ATF5 ATF6B CIZ1 CPEB1 CTCF CUX1 DEAF1 DMRTA1 E2F1 ESR1 ETV1 ETV4 FOXP3 FOXP4 GABPB1 GATA5 GATA6 GLIS1 GPBP1 HIC1 HIC2 HLX HMGB1 HOXA4 ID3 IRF5 ISX JAZF1 KLF2 MAZ MBD4 MEOX1 MKX MTA1 MTA3 MYRF NCOR1 NFKB2 NPAS1 NR2F1 NR6A1 OSR1 OSR2 OVOL1 PAX6 RELB RFX1 SALL4 SAMD11 SETDB1 SMAD7 SP6 SREBF1 TCF3 TCF7L1 THAP5 THRA XBP1 ZBTB22 ZBTB4 ZBTB45 ZFHX3 ZFP28 ZFP42 ZHX3 ZIK1 ZNF14 ZNF184 ZNF222 ZNF233 ZNF256 ZNF277 ZNF329 ZNF350 ZNF383 ZNF385A ZNF407 ZNF416 ZNF438 ZNF496 ZNF512 ZNF516 ZNF527 ZNF544 ZNF565 ZNF585A ZNF607 ZNF613 ZNF660 ZNF680 ZNF687 ZNF695 ZNF71 ZNF710 ZNF711 ZNF726 ZNF749 ZNF764 ZNF821 ZNF853 ZNF865 ZNF880 ZNF93 ZSCAN18
Column: Table1.xlsx-table_S4-Table_S4_Viper_enrichment_for_TFs_in_dataset_I_P_0_05; Table1.xlsx-table_S4-Unnamed_1

Genes (213): ADNP AEBP2 AFF4 AR ARID2 ARID4B ASCL1 ASCL3 ATF5 ATOH8 BACH1 BBX BHLHE41 BNC2 CAPN15 CARHSP1 CCDC88A CDIP1 CDX4 CENPX CREB3L1 CSDC2 CTCFL CUX2 DACH2 DMRTA1 DMTF1 EHF ELF1 ELK1 ELK3 ETS1 ETV1 ETV4 ETV7 FOSB FOXA1 FOXJ3 FOXK1 FOXM1 FOXN3 GATA4 GATAD2B GLI3 GLIS3 GPBP1 GSC HES3 HES6 HES7 HMG20A HMGB1 HNF1B HOXC10 HOXD12 ID4 IRF6 IRX4 JARID2 KLF12 KLF17 KLF6 KLF7 KMT2C L3MBTL4 LEF1 LHX8 LRRFIP1 MBD4 MIS18BP1 MITF MKX MXI1 MYBL1 MYEF2 MYRF MYSM1 NEUROD6 NFIC NFYA NHLH1 NKX2-1 NKX3-1 NR2F6 NRF1 NRL NSD2 PAX9 PBRM1 PBX1 PEG3 PLAGL1 POU3F2 PRDM14 PRDM5 PRDM9 RBPJL RCOR1 REL RFX3 RXRA SALL1 SFPQ SHOX SIX5 SIX6 SMAD1 SMAD5 SMAD7 SMARCC1 SMARCE1 SNAI2 SOX1 SOX4 SOX6 SP1 SP100 SP4 SREBF1 SREBF2 STAT1 TBX18 TBX5 TCF12 TCF4 TEAD1 TET2 TFAP2B TFDP3 TFEB TGIF1 THAP7 TRERF1 TRPS1 TSC22D1 TSHZ2 TULP3 TULP4 UBP1 USF2 VEZF1 VSX2 XBP1 ZBED5 ZBTB1 ZBTB34 ZBTB7B ZEB1 ZEB2 ZFP1 ZFP28 ZFP92 ZFPM2 ZHX3 ZIK1 ZIM3 ZMIZ1 ZNF12 ZNF14 ZNF154 ZNF157 ZNF189 ZNF207 ZNF235 ZNF256 ZNF26 ZNF266 ZNF28 ZNF292 ZNF311 ZNF320 ZNF324B ZNF326 ZNF354B ZNF366 ZNF382 ZNF414 ZNF426 ZNF43 ZNF430 ZNF431 ZNF432 ZNF438 ZNF443 ZNF462 ZNF507 ZNF512 ZNF521 ZNF525 ZNF532 ZNF549 ZNF576 ZNF600 ZNF644 ZNF660 ZNF689 ZNF701 ZNF704 ZNF706 ZNF708 ZNF711 ZNF713 ZNF747 ZNF771 ZNF793 ZNF808 ZNF813 ZNF827 ZNF83 ZNF84 ZNF880 ZNF92 ZSCAN9
Column: Table1.xlsx-table_S5-Table_S5_Viper_enrichment_for_TFs_in_datase_II_P_0_05

Genes (212): ADNP AEBP2 AFF4 AR ARID2 ARID4B ASCL1 ASCL3 ATF5 ATOH8 BACH1 BBX BHLHE41 BNC2 CAPN15 CARHSP1 CCDC88A CDIP1 CDX4 CREB3L1 CSDC2 CTCFL CUX2 DACH2 DMRTA1 DMTF1 EHF ELF1 ELK1 ELK3 ETS1 ETV1 ETV4 ETV7 FOSB FOXA1 FOXJ3 FOXK1 FOXM1 FOXN3 GATA4 GATAD2B GLI3 GLIS3 GPBP1 GSC HES3 HES6 HES7 HMG20A HMGB1 HNF1B HOXC10 HOXD12 ID4 IRF6 IRX4 JARID2 KLF12 KLF17 KLF6 KLF7 KMT2C L3MBTL4 LEF1 LHX8 LRRFIP1 MBD4 MIS18BP1 MITF MKX MXI1 MYBL1 MYEF2 MYRF MYSM1 NEUROD6 NFIC NFYA NHLH1 NKX2-1 NKX3-1 NR2F6 NRF1 NRL NSD2 PAX9 PBRM1 PBX1 PEG3 PLAGL1 POU3F2 PRDM14 PRDM5 PRDM9 RBPJL RCOR1 REL RFX3 RXRA SALL1 SFPQ SHOX SIX5 SIX6 SMAD1 SMAD5 SMAD7 SMARCC1 SMARCE1 SNAI2 SOX1 SOX4 SOX6 SP1 SP100 SP4 SREBF1 SREBF2 STAT1 TBX18 TBX5 TCF12 TCF4 TEAD1 TET2 TFAP2B TFDP3 TFEB TGIF1 THAP7 TRERF1 TRPS1 TSC22D1 TSHZ2 TULP3 TULP4 UBP1 USF2 VEZF1 VSX2 XBP1 ZBED5 ZBTB1 ZBTB34 ZBTB7B ZEB1 ZEB2 ZFP1 ZFP28 ZFP92 ZFPM2 ZHX3 ZIK1 ZIM3 ZMIZ1 ZNF12 ZNF14 ZNF154 ZNF157 ZNF189 ZNF207 ZNF235 ZNF256 ZNF26 ZNF266 ZNF28 ZNF292 ZNF311 ZNF320 ZNF324B ZNF326 ZNF354B ZNF366 ZNF382 ZNF414 ZNF426 ZNF43 ZNF430 ZNF431 ZNF432 ZNF438 ZNF443 ZNF462 ZNF507 ZNF512 ZNF521 ZNF525 ZNF532 ZNF549 ZNF576 ZNF600 ZNF644 ZNF660 ZNF689 ZNF701 ZNF704 ZNF706 ZNF708 ZNF711 ZNF713 ZNF747 ZNF771 ZNF793 ZNF808 ZNF813 ZNF827 ZNF83 ZNF84 ZNF880 ZNF92 ZSCAN9
Column: Table1.xlsx-table_S5-Unnamed_1

Paper: PMC9691841 (part 2 of 2)
